Paper: PMC10811328 (part 1 of 2)
Source: Rummagene, which extracts columns of genes from supplementary tables. Genes are given as human symbols even where the study used another organism, and not in the table's order.

Column: 41467_2023_42405_MOESM1_ESM.pdf-2-ELK1
Genes (22): CLOCK, E4F1, ELF4, ELK4, ETS1, ETV4, GABPB1, GMEB1, HCFC1, HMGN3, KDM5A, NR2C1, NR2C2, SP4, STAT1, THAP1, ZBTB7A, ZEB1, ZHX1, ZNF444, ZNF639, ZZZ3

Column: 41467_2023_42405_MOESM1_ESM.pdf-3-ZSCAN29
Genes (92): AFF1, ARID3A, ARNT, ATF1, ATF2, ATF3, ATF4, ATF7, BACH1, BCL11A, BHLHE40, CBFA2T2, CBFA2T3, CBFB, CEBPB, CREB1, CREBBP, CTBP1, CTCF, DACH1, E2F4, E2F6, EBF1, EP300, ETV6, FOS, FOSL1, FOSL2, FOXA1, FOXA2, FOXM1, FOXP1, HDAC2, HDAC6, HES1, HNF4A, HNF4G, HSF1, IKZF1, IKZF2, IRF4, IRF5, JUN, KDM1A, MAFF, MAFK, MEF2A, MEF2B, MNT, NFATC1, NFATC3, NFE2L2, NFIB, NFIC, NFXL1, NR0B1, NR3C1, PAX8, PHB2, PKNOX1, RELB, REST, RFX5, RNF2, RUNX3, RXRA, SETDB1, SIN3A, SIX4, SOX6, SP1, SP2, SPI1, STAT3, TAF1, TAF7, TBP, TBX21, TBX3, TCF7, TCF7L2, TEAD4, THRA, TRIM22, TRIM28, USF1, USF2, YBX1, ZBED1, ZC3H11A, ZNF217, ZNF24

Column: 41467_2023_42405_MOESM1_ESM.pdf-4-HCFC1
Genes (34): BCL3, CBFB, CLOCK, CREB3L1, E2F1, E2F4, E2F7, E4F1, ELF1, ELF4, ELK1, ELK4, ESRRA, ETS1, ETV4, ETV6, GABPA, GABPB1, GMEB1, IRF3, LEF1, MGA, NR2C1, NR2F1, POU2F2, RB1, SIX5, SP4, STAT1, STAT5A, ZBTB33, ZHX1, ZHX2, ZNF639

Column: 41467_2023_42405_MOESM1_ESM.pdf-5-ZZZ3
Genes (82): AFF1, ARID3A, ARNT, ATF1, ATF2, ATF3, ATF4, ATF7, BATF, BCL11A, BHLHE40, CBFA2T3, CEBPB, CREB1, CREM, CTBP1, CTCF, DACH1, E2F6, EBF1, EP300, FOS, FOSL1, FOSL2, FOXA2, FOXK2, FOXM1, HDAC2, HDAC6, HES1, HNF1A, HNF4A, HNF4G, IKZF1, IKZF2, IRF4, JUN, KDM1A, MEF2A, MEF2C, NFATC1, NFATC3, NFIB, NFIC, NFXL1, NR2C2, NR2F2, NR2F6, NR3C1, PAX8, PHB2, PKNOX1, RELB, REST, RFX5, RNF2, RUNX3, RXRA, SIN3A, SP1, SP2, SPI1, SREBF1, TAF7, TBX21, TBX3, TCF7, TCF7L2, TEAD4, TRIM22, TRIM28, USF1, USF2, YBX1, YBX3, ZBED1, ZBTB7B, ZC3H11A, ZEB1, ZNF217, ZNF24, ZNF444

Column: 41467_2023_42405_MOESM4_ESM.xlsx-Supplementary_Data_9-Supplementary_Data_9_TE-_and_gene-eQTLs_functional_enrichment_in_tumor
Genes (172): AFF1, ARID3A, ARNT, ATF1, ATF2, ATF3, ATF4, ATF7, BACH1, BATF, BCL11A, BCL3, BCLAF1, BHLHE40, CBFA2T2, CBFA2T3, CBFB, CEBPB, CLOCK, CREB1, CREB3L1, CREBBP, CREM, CTBP1, CTCF, CTCFL, DACH1, E2F1, E2F4, E2F6, E2F7, E2F8, E4F1, EBF1, ELF1, ELF4, ELK1, ELK4, EP300, ESRRA, ETS1, ETV4, ETV6, EZH2, FOS, FOSL1, FOSL2, FOXA1, FOXA2, FOXK2, FOXM1, FOXP1, GABPA, GABPB1, GATA3, GATA4, GMEB1, GTF2B, HCFC1, HDAC2, HDAC3, HDAC6, HES1, HMGN3, HNF1A, HNF4A, HNF4G, HSF1, IKZF1, IKZF2, IRF2, IRF3, IRF4, IRF5, JUN, KDM1A, KDM5A, KDM5B, KLF5, LEF1, MAFF, MAFK, MEF2A, MEF2B, MEF2C, MGA, MNT, MYBL2, MYC, NEUROD1, NFATC1, NFATC3, NFE2L2, NFIB, NFIC, NFXL1, NR0B1, NR2C1, NR2C2, NR2F1, NR2F2, NR2F6, NR3C1, PAX8, PHB2, PKNOX1, POU2F2, POU5F1, PRDM1, RB1, RELB, REST, RFX5, RNF2, RUNX1, RUNX3, RXRA, SETDB1, SIN3A, SIX4, SIX5, SMAD2, SMAD5, SMARCA4, SMARCB1, SOX13, SOX6, SP1, SP2, SP4, SPI1, SREBF1, SREBF2, STAT1, STAT3, STAT5A, TAF1, TAF7, TARDBP, TBP, TBX21, TBX3, TCF3, TCF7, TCF7L2, TEAD4, THAP1, THRA, TRIM22, TRIM28, USF1, USF2, XRCC4, YBX1, YBX3, ZBED1, ZBTB33, ZBTB7A, ZBTB7B, ZC3H11A, ZEB1, ZHX1, ZHX2, ZKSCAN1, ZNF207, ZNF217, ZNF24, ZNF274, ZNF444, ZNF639, ZSCAN29, ZZZ3

Column: 41467_2023_42405_MOESM4_ESM.xlsx-Supplementary_Data_15-Unnamed_1
Genes (2127): A1CF, A2M, AACS, AADAC, AAR2, AARS1, AARS2, AASDH, ABAT, ABCA2, ABCB9, ABCC10, ABCC6, ABHD14A, ABHD16B, ABHD17A, ABHD4, ABITRAM, ABR, ABT1, ACAA2, ACADM, ACBD5, ACCS, ACE, ACO2, ACOX1, ACOX2, ACP1, ACP6, ACSBG2, ACSL5, ACSL6, ACSS2, ACTR8, ACY1, ADAM15, ADAM19, ADAMTS13, ADAP1, ADAP2, ADARB2, ADAT2, ADCK2, ADH5, ADI1, ADNP, ADPRHL1, ADPRM, ADRM1, AFDN, AFG3L2, AFMID, AGA, AGAP6, AGPAT3, AHI1, AHSA1, AIFM2, AIMP1, AJM1, AK1, AK9, AKAP11, AKAP3, AKAP8, AKIRIN1, AKR1B15, AKR1C2, AKR1C3, AKR1C4, AKR7A3, ALDH16A1, ALDH18A1, ALDH5A1, ALG8, ALKBH3, ALKBH4, ALKBH6, ALS2, AMACR, AMIGO1, AMMECR1L, AMZ1, ANAPC13, ANAPC2, ANAPC4, ANAPC5, ANGEL2, ANGPT1, ANKDD1B, ANKEF1, ANKH, ANKLE1, ANKLE2, ANKMY1, ANKRA2, ANKRD10, ANKRD36, ANKRD46, ANKS6, ANLN, ANO9, ANXA11, ANXA13, ANXA2, ANXA7, AOAH, AOC1, AP3B1, AP3M2, AP3S2, AP4E1, AP4M1, AP5S1, APEX1, API5, APLP2, APMAP, APOL1, APOL2, APOL3, APOM, APPL2, APRT, APTX, ARF3, ARFGAP1, ARFIP1, ARFRP1, ARHGAP1, ARHGAP11A, ARHGAP33, ARHGAP8, ARHGEF19, ARHGEF35, ARHGEF39, ARHGEF40, ARHGEF5, ARL16, ARL17A, ARL5B, ARMC5, ARMC9, ARPC2, ARPIN, ARRB1, ARRDC1, ARRDC2, ARSA, ASAH2, ASAH2B, ASB16, ASCL5, ASIC3, ASPG, ASPH, ASXL3, ATAD1, ATF7IP2, ATG4B, ATIC, ATL1, ATP23, ATP2A3, ATP2C2, ATP5ME, ATP6V1E1, ATP6V1G2, ATP9B, AUP1, AVEN, AVPI1, AXDND1, B3GLCT, B3GNT3, B4GALNT3, B4GALNT4, BABAM1, BAG6, BAHD1, BAK1, BAZ1B, BBS5, BCL2L13, BCL2L14, BECN1, BET1, BHLHE22, BICDL2, BID, BIRC5, BKGD, BLM, BLOC1S2, BLZF1, BMAL2, BMP8A, BMP8B, BORCS5, BORCS7, BPGM, BRD9, BRICD5, BRK1, BSPRY, BTN2A1, BTN3A1, BTN3A2, BUB1B, C10orf143, C10orf88, C11orf58, C15orf62, C18orf21, C18orf32, C19orf25, C19orf44, C1GALT1, C1QTNF4, C1RL, C20orf96, C2CD2, C4orf33, C5orf52, C6orf132, C6orf62, C8orf58, C9orf43, C9orf72, C9orf78, CAAP1, CABIN1, CACFD1, CALM3, CAMKK1, CAMLG, CAND1, CAPN1, CAPN10, CAPN8, CAPS, CARD14, CARD16, CARNMT1, CARNS1, CARS2, CASP1, CASP5, CASP8, CASP9, CASTOR1, CAT, CATSPER2, CBLN3, CBX1, CBY1, CC2D1B, CCDC122, CCDC125, CCDC126, CCDC127, CCDC134, CCDC138, CCDC146, CCDC154, CCDC158, CCDC167, CCDC174, CCDC183, CCDC32, CCDC40, CCDC43, CCDC51, CCDC82, CCDC9B, CCRL2, CCSER2, CCZ1, CCZ1B, CD101, CD200, CD55, CD9, CDADC1, CDC123, CDC16, CDC25B, CDC26, CDC42EP5, CDC5L, CDC7, CDCA3, CDH22, CDK10, CDK11B, CDK2AP2, CDKN1B, CDKN3, CDPF1, CDRT15, CDS2, CDSN, CEACAM18, CEACAM19, CEACAM21, CEACAM8, CELSR2, CENPB, CENPC, CENPK, CENPM, CENPQ, CENPS, CENPU, CEP104, CEP164, CEP192, CEP295, CEP41, CEP43, CEP72, CEP76, CEP89, CEPT1, CERT1, CFAP144, CFAP276, CFAP298, CFAP418, CFDP1, CFL2, CFLAR, CHAMP1, CHCHD2, CHD1L, CHD2, CHDH, CHI3L1, CHKB, CHLSN, CHMP1A, CHMP2A, CHORDC1, CHP1, CHPT1, CIAO3, CIAPIN1, CIART, CIB1, CINP, CKMT1A, CLASRP, CLBA1, CLCC1, CLCN7, CLDN7, CLDND1, CLEC18A, CLEC2D, CLIC3, CLK2, CMIP, CMYA5, CNIH1, CNIH4, CNN3, CNNM4, CNOT1, CNOT11, CNOT6L, COA1, COA6, COA7, COA8, COG5, COL15A1, COL27A1, COL3A1, COPB1, COPG2, COPS7A, COQ5, COX11, COX16, COX6A1, COX6B1, CPAP, CPLANE2, CPNE1, CPNE7, CPSF1, CPSF4, CPT1B, CRCP, CREB3, CRK, CRPPA, CRTC3, CRYBB3, CRYL1, CRYM, CSGALNACT2, CSNK1D, CSNK1G1, CSTF2T, CTBP1, CTNS, CTSA, CTSS, CTSZ, CUL9, CXXC1, CYB561, CYB5A, CYC1, CYP2C8, CYP2D6, CYP2R1, CYP4F11, CYP4F12, CYP4F3, CYP7B1, CYTH1, D2HGDH, DAGLB, DBF4B, DBNDD1, DBNL, DCAF11, DCPH1, DCPS, DCTN5, DCUN1D2, DCUN1D3, DDAH2, DDRGK1, DDT, DDTL, DDX1, DDX24, DDX39B, DDX5, DDX50, DDX54, DDX55, DDX56, DEAF1, DECR2, DENND4A, DENND4C, DEPDC1B, DGKD, DGKQ, DHCR24, DHODH, DHRS1, DHRS7B, DHX34, DHX58, DIABLO, DIDO1, DISP2, DIXDC1, DLEU7, DLG5, DLGAP5, DMAP1, DMBT1, DMXL1, DNAAF5, DNAAF9, DNAH11, DNAH17, DNAH3, DNAJC15, DNAJC16, DNAJC18, DNAJC2, DNAJC28, DNAJC3, DNAJC30, DNAJC5, DNHD1, DNPH1, DONSON, DOP1B, DOT1L, DPH3, DPH7, DPY19L1, DPY19L4, DRAM2, DRC10, DRC2, DRC4, DRC8, DTD1, DTX3L, DUS1L, DUS3L, DUSP18, DYM, DYNC1I2, DYNC2I1, DYNLL2, DYRK1A, DYRK4, E2F1, E4F1, ECE1, ECHDC3, EEF1AKMT1, EEF1AKMT3, EEF1E1, EEF2KMT, EFCAB13, EFCAB6, EFNA1, EGFL7, EHBP1L1, EIF2AK1, EIF2AK4, EIF2S2, EIF3E, EIF3M, EIF4A1, EIF4G3, EIF5A2, EIF6, ELF3, ELP5, EMC1, EMC2, EMC3, EMC9, EME2, EML3, ENAM, ENC1, ENOSF1, ENPP5, ENTPD2, ENTR1, EP300, EPHX2, EPHX3, EPN3, EPS8, EPS8L2, EPSTI1, ERAP1, ERAP2, ERCC3, ERCC6, ERCC6L2, ERCC8, ERI1, ERICH1, ERMP1, ERV3-1, ESD, ESRP1, ETHE1, ETS2, EVI5, EXD3, EXOC3, EXOC3L4, EXOC8, EXOSC1, EXOSC10, EXOSC3, EXOSC4, EXOSC6, F11R, FAABTP, FAAP24, FADS2, FAF2, FAHD1, FAHD2B, FAM114A1, FAM120A, FAM120AOS, FAM120B, FAM149A, FAM194C, FAM220A, FAM221B, FAM227B, FAM241B, FAM53A, FAM89B, FAN1, FANCA, FANCI, FARP1, FASTKD4, FASTKD5, FAT2, FAXDC2, FBF1, FBLL1, FBP1, FBXL12, FBXL3, FBXO22, FBXO25, FBXO34, FBXO7, FBXW5, FBXW8, FCGR2A, FCGRT, FDPS, FGD3, FGFR1OP2, FHIP1A, FHL3, FIRRM, FKBP5, FKBPL, FLACC1, FLCN, FLYWCH1, FLYWCH2, FMO5, FN3K, FN3KRP, FOXA2, FOXRED1, FRA10AC1, FRS2, FUT2, FUT3, FUT6, FUT7, FUZ, FXYD1, FXYD3, GAA, GABRA4, GABRB1, GABRR2, GAK, GAL3ST2, GALC, GALK2, GALNS, GALNT1, GALNT12, GARIN1A, GAS6, GATAD2A, GATD3, GBA2, GBP3, GCFC2, GCN1, GCNT1, GDF15, GDI2, GDPGP1, GEN1, GET4, GFI1B, GFUS, GGA1, GGT7, GID4, GID8, GIGYF1, GIMAP8, GINM1, GIPC2, GLCE, GLI4, GLIPR1L2, GLOD4, GLRX, GLT8D1, GMEB2, GMFB, GMPR2, GNA12, GNPTG, GOLGA6L4, GOLM1, GORASP2, GOSR2, GP1BA, GPAM, GPATCH1, GPATCH2, GPATCH8, GPI, GPR108, GPR135, GPR141, GPR160, GPR35, GPR39, GPX7, GRAPL, GRHL2, GRHPR, GRIN3B, GRK2, GRK4, GRPEL1, GRTP1, GSDMD, GSK3B, GSR, GSS, GSTM2, GSTM3, GSTM4, GSTM5, GSTT2, GSTT2B, GTF2E1, GTF2H1, GTF2H2, GTF2H4, GTF3A, GTF3C4, GTPBP1, GTPBP10, GTPBP2, GTPBP3, H2AZ2, HAUS2, HAUS3, HAUS4, HCLS1, HDAC10, HDDC2, HDDC3, HDHD3, HDHD5, HEATR4, HELZ2, HEPHL1, HEXD, HGSNAT, HIBCH, HIC2, HIKESHI, HINT2, HK2, HLA-B, HLA-C, HLA-DMA, HLA-DMB, HLA-DOA, HLA-DOB, HLA-DPA1, HLA-DPB1, HLA-DQA1, HLA-DQA2, HLA-DQB1, HLA-DQB2, HLA-DRA, HLA-DRB1, HLA-DRB5, HLA-F, HLA-G, HLCS, HMCES, HMGCS2, HMGN4, HNMT, HOXB5, HOXB6, HOXB9, HPS1, HPS3, HPX, HRAS, HRH2, HROB, HSD17B11, HSD17B12, HSD17B13, HSD17B3, HSD17B4, HSD17B7, HSDL2, HSP90AB1, HSP90B1, HSPBP1, HSPH1, HUS1, HYCC1, ICA1, IDUA, IFI27L2, IFIT5, IFITM2, IFNAR1, IFNGR2, IFRD1, IFT122, IFT38, IFT43, IFT88, IGF2BP3, IGFBP4, IGFN1, IGHMBP2, IL10RB, IL11RA, IL15RA, IL17D, IL17RB, IL32, IMMP2L, IMMT, IMP4, IMPA1, INAVA, INCENP, ING5, INO80, INO80E, INPP1, INPP5B, INPP5E, INSIG2, INSL3, INTS1, INTS13, INTS8, INVS, IP6K2, IPO7, IQCB1, IQCK, IQGAP1, IRF2BP2, IRF3, ISY1, ITGAL, ITGB5, ITM2C, ITPA, ITPKC, IVD, JAG1, JAGN1, JARID2, KANK1, KANSL1, KBTBD2, KCNS3, KCTD21, KCTD6, KDELR2, KDM2A, KDM2B, KDM6B, KHNYN, KIDINS220, KIF20B, KIF21A, KIFBP, KLF10, KLF13, KLHL11, KLHL41, KLHL42, KLHL5, KLHL7, KLRC2, KLRK1, KNOP1, KNSTRN, KNTC1, KPNB1, KRI1, KRR1, KRT12, KRT23, KRTAP5-1, KRTCAP2, KXD1, KYAT3, L3HYPDH, L3MBTL2, L3MBTL3, LACC1, LAD1, LAIR2, LARP1B, LARP4B, LARS1, LARS2, LATS1, LCA5L, LCMT2, LCN15, LDLRAP1, LEFTY1, LEO1, LGALS8, LGI4, LGSN, LHPP, LIAT1, LIME1, LIMK2, LINGO4, LINS1, LIPM, LIPT1, LIPT2, LLGL2, LMAN1, LMF1, LMF2, LNX2, LOC102725191, LONP1, LPCAT4, LPP, LRCH4, LRFN3, LRP6, LRP8, LRR1, LRRC10B, LRRC19, LRRC23, LRRC3, LRRC36, LRRC37A, LRRC37A2, LRRC41, LRRC61, LRRC69, LRRC75A, LRRCC1, LRRFIP2, LRRIQ3, LRWD1, LSG1, LSM12, LSM7, LSMEM1, LSR, LTB4R, LTBP4, LTBR, LXN, LY75, LYNX1, LYPD3, LYPLA2, LYSMD4, LZTS3, M6PR, MACC1, MAD2L1, MAD2L1BP, MAEA, MAGOHB, MALSU1, MAMDC4, MAN2A2, MAN2C1, MAP2K3, MAP2K6, MAP4K5, MAPDA, MAPK13, MAPK1IP1L, MAPK6, MAPRE1, MARCHF1, MARCHF3, MARF1, MARK3, MARVELD1, MAST3, MASTL, MATN3, MAVS, MBD1, MC1R, MCF2L, MCM3AP, MCM4, MCOLN2, MCRIP1, ME3, MEAK7, MED10, MED11, MED15, MED17, MED21, MED22, MED28, MEFV, METTL21A, METTL27, METTL2B, METTL9, MGLL, MGRN1, MGST3, MIA2, MIB2, MICA, MICAL3, MICALL2, MICU2, MIER2, MIF, MINK1, MINPP1, MIOS, MITD1, MIX23, MKNK1, MLLT1, MLXIP, MMAA, MMP24, MMP8, MMUT, MOB1B, MORN4, MPHOSPH6, MPHOSPH8, MPIG6B, MPPE1, MPST, MPZL2, MPZL3, MRE11, MRFAP1, MRM3, MROH2A, MROH7, MRPL10, MRPL14, MRPL21, MRPL34, MRPL36, MRPL39, MRPL51, MRPL52, MRPL54, MRPL57, MRPS10, MRPS18A, MRPS25, MRPS26, MRPS35, MS4A12, MS4A8, MSH3, MSH4, MSRB1, MTBP, MTCH2, MTFR1L, MTG1, MTG2, MTHFD2, MTHFS, MTIF3, MTMR10, MTMR6, MTMR9, MTNAP1, MTPAP, MTRF1L, MTX1, MUC20, MXRA7, MYBBP1A, MYC, MYO15A, MYO5B, MYO7B, MZT2A, NAA60, NAAA, NAALAD2, NAB1, NADK, NAGA, NAGPA, NAPG, NAPRT, NBPF3, NBR1, NCAPD2, NCBP2, NCBP2AS2, NCKIPSD, NCLN, NCOR1, NDC1, NDE1, NDRG2, NDUFA10, NDUFA3, NDUFAF4, NDUFAF5, NDUFB6, NDUFV3, NECTIN1, NECTIN3, NEDD8, NEIL1, NEK4, NEK5, NEK8, NELFA, NELFB, NELFCD, NELFE, NEMF, NEMP2, NEU4, NFAM1, NFE2L1, NFRKB, NFS1, NFX1, NFYC, NGDN, NGRN, NIN, NINL, NIPAL1, NIPAL2, NISCH, NLK, NME6, NMNAT3, NMRK1, NOMO3, NOP2, NOTCH1, NOXA1, NPC1, NPDC1, NPEPPS, NPHP3, NPHS2, NPIPA5, NPIPB5, NPSR1, NQO2, NR2F6, NRARP, NRBP2, NSUN2, NSUN4, NSUN5, NT5C2, NT5C3A, NT5DC2, NT5DC3, NTAQ1, NTHL1, NTPCR, NUCB1, NUDCD3, NUDT13, NUDT14, NUDT19, NUDT2, NUDT3, NUDT5, NUDT8, NUGGC, NUP107, NUP37, NUP42, NUP50, NUP58, NUP85, NUTM2D, OAS2, OASL, OGDH, OGFR, OIP5, OR13A1, OR2A7, ORC2, ORMDL1, OSBPL2, OSBPL5, OTUD7A, OTULIN, OXT, P2RX4, P4HTM, PABPC1, PACRGL, PAH, PALD1, PAM16, PAN3, PANK1, PANK2, PANX1, PAPSS1, PAQR4, PARD6A, PARK7, PARP14, PARP4, PARP9, PARVB, PASK, PAX8, PBLD, PBRM1, PCBD2, PCCB, PCGF3, PCK2, PCMT1, PCMTD1, PCNP, PCNX1, PCSK4, PCYOX1L, PDE4C, PDE8A, PDLIM2, PDX1, PDZD8, PEAK1, PEDS1, PEPD, PEX1, PEX11A, PEX5, PEX6, PFKL, PFKP, PGAM1, PGBD4, PGGT1B, PGLS, PGP, PGS1, PHC3, PHETA2, PHF13, PHF2, PHF5A, PHLDB3, PHOSPHO2, PHPT1, PHRF1, PI4KB, PICALM, PIDD1, PIGG, PIGN, PIGO, PIGP, PIGX, PIK3R4, PILRB, PISD, PITRM1, PKDREJ, PKNOX1, PKP3, PLA2G12A, PLA2G4B, PLA2G6, PLAAT2, PLAAT3, PLBD2, PLCB4, PLCE1, PLEC, PLEK2, PLEKHG3, PLEKHG6, PLGRKT, PLSCR2, PMS2, PNOC, PNPLA7, PNPO, POC5, POFUT2, POFUT3, POLDIP3, POLE4, POLG, POLI, POLM, POLR1B, POLR1C, POLR1F, POLR1H, POLR2K, POLR3H, POMGNT1, PON2, PON3, POU2F3, POU5F1, PPA2, PPARD, PPARG, PPCDC, PPFIBP1, PPIA, PPIF, PPIL1, PPIL3, PPIP5K1, PPME1, PPP1R12C, PPP1R7, PPP4R1, PPP5C, PPWD1, PRC1, PRDM15, PRDX1, PRELID1, PRKAR1B, PRKCZ, PRKRIP1, PRMT2, PROC, PROCR, PROSER3, PROZ, PRPF6, PRPH2, PRR15, PRR15L, PRR4, PRR5, PRR5-ARHGAP8, PRR5L, PRSS23, PRXL2A, PSD4, PSENEN, PSMA1, PSMA7, PSMB1, PSMB2, PSMB9, PSMC2, PSMC5, PSMD13, PSMD5, PSMD9, PSMG1, PSMG2, PSMG3, PSORS1C1, PSORS1C2, PTCH1, PTEN, PTGR1, PTGR2, PTPA, PTPN1, PTPRA, PTPRCAP, PTPRF, PTS, PTTG1IP, PUM3, PWP2, PWWP3A, PYCR1, PYROXD1, PYROXD2, QDPR, QRSL1, QTGAL, R3HDM2, R3HDM4, RAB11FIP2, RAB17, RAB18, RAB29, RAB33B, RAB36, RAB5C, RAB8A, RABGAP1L, RABGEF1, RABL2A, RABL2B, RABL6, RAD51C, RAD54B, RAD54L, RAD54L2, RAET1E, RALGAPA1, RALY, RAN, RAP1GAP, RASEF, RASGEF1B, RBFA, RBL1, RBM11, RBM17, RBM28, RBM39, RBM42, RBM6, RBMS1, RCBTB1, RCCD1, RCE1, RCN1, RCN3, RCOR1, RDH13, REELD1, RER1, RESF1, REV1, REX1BD, REXO4, RFT1, RFWD3, RGP1, RGS12, RGS3, RGS6, RHCE, RHD, RHOD, RHOF, RHPN1, RIC1, RIC3, RIC8A, RILPL2, RIMBP2, RIOK2, RIPK4, RMDN3, RMI2, RMND1, RNASEH2C, RNASET2, RNF121, RNF148, RNF157, RNF166, RNF169, RNF19A, RNF32, RNF34, RNF4, RNF43, RNF5, RNPEP, ROGDI, RPA3, RPL10A, RPL13, RPL17, RPL29, RPL36AL, RPL5, RPL9, RPLP2, RPP14, RPP21, RPP25L, RPRD1A, RPRD1B, RPS14, RPS26, RPS5, RPS6KA4, RPS9, RPSA, RPUSD2, RRP12, RRP15, RRP7A, RSPH14, RSPH9, RSRC2, RSRP1, RTEL1, RTF1, RUBCNL, RUFY3, RXRA, RYR3, S100P, S1PR4, SACK1H, SALL4, SAMD9L, SAP18, SAPCD2, SAR1A, SAT2, SAV1, SBNO2, SCAMP5, SCAND3, SCAPER, SCARB2, SCMH1, SCNN1A, SCRIB, SCRN2, SDAD1, SDF4, SDHAF4, SDHD, SDR39U1, SEC13, SEC23IP, SEMA4B, SEPTIN2, SERINC1, SERINC2, SERINC5, SERP1, SERPINA10, SERPIND1, SERPINI1, SETD5, SETD9, SETDB2, SF1, SF3B3, SFMBT1, SFXN4, SGSH, SGSM3, SGTB, SH3BGRL2, SH3YL1, SHB, SHLD1, SHLD2, SHMT1, SIDT2, SIGLEC14, SIGMAR1, SIN3A, SIRAL2, SIRPB1, SIRT3, SLAMF9, SLBP, SLC12A2, SLC12A7, SLC12A9, SLC13A3, SLC13A4, SLC15A2, SLC17A9, SLC18A2, SLC19A1, SLC1A1, SLC22A3, SLC22A5, SLC25A10, SLC25A13, SLC25A16, SLC25A38, SLC26A11, SLC28A2, SLC2A8, SLC2A9, SLC35B3, SLC35C1, SLC36A1, SLC36A4, SLC37A1, SLC37A2, SLC39A6, SLC41A1, SLC41A3, SLC44A3, SLC45A2, SLC45A3, SLC4A11, SLC4A9, SLC60A2, SLC6A18, SLC71A2, SLC7A6, SLC8B1, SLC9A3, SLC9A5, SLC9A8, SLC9D1, SLFN5, SLFNL1, SLX9, SMAD7, SMARCB1, SMC2, SMCO2, SMG9, SMIM11, SMIM20, SMIM24, SMIM8, SMTNL1, SMURF2, SMYD2, SNAPC3, SNRNP35, SNRPB2, SNTN, SNU13, SNX1, SNX11, SNX13, SNX16, SNX3, SNX8, SNX9, SOCS4, SORT1, SOS2, SP140L, SP2, SPATA13, SPATA20, SPATA24, SPATA32, SPATA6L, SPATA7, SPATC1L, SPCS1, SPCS2, SPG21, SPG7, SPIDR, SPINT1, SPIRE2, SPMIP5, SPPL2A, SPRN, SPSB2, SRA1, SRC, SREBF2, SREK1IP1, SRI, SRP14, SRP19, SRRM1, SRRM2, SRXN1, SS18, SS18L1, SSBP4, ST13, ST6GALNAC1, ST7L, STAT6, STEAP3, STK38L, STMP1, STOML2, STON2, STPG1, STRA6, STRIP1, STX17, STX1A, STYK1, STYXL1, SUB1, SUCLA2, SULF1, SULT1C2, SULT1C3, SUMF2, SUMO3, SUN1, SUPT4H1, SUPV3L1, SURF1, SURF2, SURF6, SV2B, SVBP, SVIL, SVIP, SYDE2, SYNGR2, SYT17, SYTL2, TACC1, TACC3, TADA3, TAF1A, TAF1B, TAF1C, TAF4B, TAF8, TALDO1, TAMM41, TANC2, TAP1, TAP2, TAPBPL, TARS1, TAS2R20, TATDN2, TBC1D14, TBC1D16, TBC1D2B, TBC1D9B, TBX10, TCAF1, TCF21, TCFL5, TCP11L1, TCP11L2, TCTN2, TDRD6, TEAD3, TEDC2, TEK, TESK1, TEX22, TEX261, TFB1M, TGOLN2, THAP3, THBS1, THBS3, THEM4, THEMIS2, THOC1, THUMPD3, TICRR, TIGD5, TIMM10, TIMM13, TIMM22, TIPARP, TJAP1, TJP1, TLCD1, TLCD3A, TLE2, TLN1, TM6SF1, TM7SF3, TM9SF1, TM9SF3, TMBIM4, TMC5, TMCC3, TMCO1, TMED6, TMEM106C, TMEM11, TMEM126A, TMEM129, TMEM141, TMEM171, TMEM177, TMEM184A, TMEM203, TMEM229B, TMEM231, TMEM238L, TMEM245, TMEM254, TMEM44, TMEM50A, TMEM50B, TMEM63A, TMEM63B, TMEM80, TMEM86A, TMEM9, TMOD3, TMPRSS4, TMTC4, TNFRSF19, TNK1, TNNI1, TNPO3, TOB2, TOMM5, TOMM7, TOMM70, TONSL, TOP6BL, TOPORS, TOR1B, TP53, TPCN1, TPD52L2, TPGS2, TPRN, TRABD2A, TRAF7, TRAP1, TRAPPC10, TRAPPC2L, TRAPPC4, TRIM15, TRIM2, TRIM23, TRIM31, TRIM38, TRIM4, TRIM56, TRIO, TRIP11, TRIT1, TROAP, TRUB2, TSC22D4, TSGA10, TSLIG1, TSNARE1, TSPAN14, TSTD1, TTC12, TTC17, TTC19, TTC3, TTC32, TTC38, TTC39B, TTI1, TTLL12, TTPA, TUBA3D, TUBAL3, TUBG2, TUSC1, TVP23B, TXN, TXNDC12, TXNDC17, TXNL4A, TYW1, TYW5, U2AF1L4, UAP1L1, UBA52, UBA6, UBE2B, UBE2G2, UBE2J2, UBE2M, UBE2V1, UBL3, UBN1, UBOX5, UBQLN1, UBR7, UBXN2B, UCKL1, UCN3, UFSP1, UGDH, UGT2B15, UGT2B17, UMAD1, UNC45A, UNC50, UNKL, UPF2, UPF3A, UPK3B, UQCC1, UQCC6, URB1, URM1, UROS, USE1, USF2, USP12, USP14, USP22, USP36, USP48, USP8, USPL1, UTP20, UTP4, UTS2, UVSSA, VARS2, VAV2, VCL, VEGFB, VEZF1, VHL, VIRMA, VMAC, VMO1, VPS16, VPS18, VPS26A, VPS26C, VPS28, VPS33A, VPS33B, VSIG8, VTI1A, WAC, WAPL, WARS1, WARS2, WASHC2A, WASHC3, WDHD1, WDR1, WDR18, WDR27, WDR31, WDR33, WDR47, WDR5, WDR55, WDR5B, WDR6, WDR88, WFDC3, WFIKKN1, WHAMM, WHRN, WNT4, WSB1, XPC, XPNPEP3, XPO4, XPO5, XRCC2, XRRA1, XXYLT1, YBEY, YBX3, YDJC, YEATS4, YIF1A, YIPF3, YKT6, YOD1, YPEL3, YTHDF1, YWHAQ, YY1AP1, ZBTB1, ZBTB14, ZBTB24, ZBTB35, ZBTB39, ZBTB48, ZC3H3, ZCCHC17, ZCCHC4, ZDHHC11, ZDHHC11B, ZDHHC20, ZDHHC21, ZDHHC6, ZDHHC7, ZFAND2A, ZFAND5, ZFHX2, ZFP1, ZFP30, ZFP41, ZFYVE19, ZG16B, ZMAT2, ZMIZ1, ZMIZ2, ZMYM2, ZMYND11, ZNF100, ZNF107, ZNF12, ZNF132, ZNF138, ZNF141, ZNF155, ZNF160, ZNF17, ZNF174, ZNF180, ZNF181, ZNF184, ZNF197, ZNF205, ZNF208, ZNF213, ZNF215, ZNF221, ZNF223, ZNF225, ZNF226, ZNF227, ZNF233, ZNF234, ZNF253, ZNF254, ZNF266, ZNF273, ZNF276, ZNF28, ZNF283, ZNF302, ZNF320, ZNF322, ZNF324B, ZNF334, ZNF33B, ZNF34, ZNF347, ZNF350, ZNF384, ZNF391, ZNF410, ZNF416, ZNF417, ZNF419, ZNF429, ZNF43, ZNF430, ZNF436, ZNF44, ZNF443, ZNF45, ZNF467, ZNF468, ZNF484, ZNF493, ZNF496, ZNF500, ZNF502, ZNF506, ZNF514, ZNF525, ZNF528, ZNF548, ZNF551, ZNF552, ZNF554, ZNF561, ZNF573, ZNF577, ZNF578, ZNF586, ZNF587, ZNF587B, ZNF589, ZNF596, ZNF610, ZNF611, ZNF613, ZNF615, ZNF616, ZNF623, ZNF66, ZNF665, ZNF675, ZNF678, ZNF681, ZNF695, ZNF696, ZNF706, ZNF707, ZNF708, ZNF710, ZNF724, ZNF730, ZNF737, ZNF738, ZNF746, ZNF749, ZNF764, ZNF773, ZNF776, ZNF778, ZNF780A, ZNF786, ZNF79, ZNF793, ZNF808, ZNF813, ZNF816, ZNF83, ZNF841, ZNF845, ZNF852, ZNF880, ZNF888, ZNF90, ZNF91, ZNHIT6, ZSCAN12, ZSCAN22, ZSCAN23, ZSCAN31, ZYG11B
